Paper: PMC9344678
Source: Rummagene, which extracts columns of genes from supplementary tables. Genes are given as human symbols even where the study used another organism, and not in the table's order.

Column: 12943_2022_1621_MOESM2_ESM.xlsx-1004_common_genes-Gene_Symbol
Caption: samples is presented (Fig. 2E). The 1004 common genes are listed in Supplemental Table **VI**  Additional file 2. Supplementary table 6
Genes (1001): NR4A2, TTYH3, TCIRG1, PTGES3, INSIG2, KIF22, ABCF3, PTP4A3, MYH15, NCAPG2, MRPS34, HSPD1, FASTK, SLC31A1, CORO7, ACO2, NLN, AHCYL1, TTC33, CITED4, GSTZ1, ADAMTSL4, MFGE8, TPM3, ABCB6, PDE8A, EIF5, PML, SPCS3, POR, PHF6, TM9SF3, RRAD, RPP25L, PSME1, PTPA, FASN, GCLM, GABARAP, RPLP2, PRR7, MINDY2, NECTIN3, OSBPL8, MVD, SLC52A2, MRPS12, AAK1, CDC37, TNFRSF6B, MAPT, TBC1D9B, LAMC1, POLDIP3, DIPK2A, RAB35, TRAPPC6A, PSMD3, SUPT5H, BMF, SLC38A12, TSEN34, SLC39A4, PHF19, ZNF84, OAS3, ISOC2, RB1, ORAI2, C19orf53, LUC7L3, PPP1R12A, LPIN1, FABP5, CSK, SETD7, INSIG1, HK2, AKT3, ANKZF1, GLCE, HILPDA, ATP6V0C, CCN1, ARL4C, NOSIP, JADE2, ZBTB10, MYO10, CDKN2B, ESYT2, MYC, SUMO2, YBX3, R3HCC1, HSP90AA1, PPP1R13L, DDHD2, SLC25A35, ALDH3B1, NARF, NUBP2, LETM1, LDHA, NSDHL, BCL9L, GRN, MIB1, CA11, RPS6KA4, PHF1, PAK4, SLC9A7, RBM42, PGM1, TRAPPC1, SMARCA5, XPOT, ARL6IP4, CERS2, DST, MAP3K11, ORAI3, GLIPR1, EIF3G, DDX56, ATG13, TWF1, IER2, CTSD, RLIM, PGAP1, DHX30, FAM171A2, ATP13A3, PTBP3, CAPNS1, LMF2, GPATCH2L, NDUFS8, RPS19BP1, ATN1, PGM2, BPNT2, SSU72, BNIP3, TOR3A, RHOC, ARHGEF40, ATXN1, SAMD1, POLD2, NCKIPSD, MAGEA2, NEDD4L, OSMR, PRKAR1A, PLXND1, ARL2, CSNK2A1, B3GAT3, PPP3CA, ITM2B, ACSL3, ZKSCAN1, EXOC7, ANO6, GNB4, BTBD6, RPL27, CALM1, S100A13, IRS1, ALYREF, SBNO1, CCNO, TSPYL2, CITED2, STRN, ARHGEF17, SNX17, ELL2, SAE1, STING1, SIL1, REX1BD, PINK1, ADI1, MAD1L1, ITCH, MICALL2, SEC61G, LRRC41, RAB6A, ITGA3, TUBA1B, DHCR7, TAOK1, CMTM7, ACACA, TRAPPC12, NRN1, BMP1, PICALM, ARHGDIA, FAM162A, COL6A2, ACTB, PAK2, STN1, UTRN, CLUH, ADAM15, MBD6, ANKRD12, MGAT5, SMAD3, MPV17, ASAP1, DYNC1H1, TRAPPC14, TUFM, YES1, DYNLT3, SNRPE, MORF4L2, PCBP4, SEL1L, ZMYND8, AKT1S1, RPS6KB2, TASOR, MYBBP1A, LDB1, TNFRSF1B, RPE, YJU2, SYNJ2, KCMF1, CD2AP, GAS6, LNPEP, GNAS, QKI, LSS, TMEM200A, CLPTM1, EGLN1, SNRNP70, KRAS, ALMS1, IFT122, F2R, DIAPH3, ASPH, PUF60, ANKRD36B, IGF2, CACNG8, TXNRD1, EPN2, NFKBIB, TIMM17B, KDM4B, FAU, LRRFIP1, TUBGCP6, VDAC1, STAT1, AKAP12, PCNP, CLDN12, LRCH2, ID2, DRAP1, RBPJ, COPE, SLC4A7, IDI1, LZTR1, MTDH, MUL1, HMG20B, SLC39A13, SECISBP2L, RAB8B, PPAT, WDR83OS, NEMP1, FBXO2, MYO5A, ENO1, SLC25A24, GPAT3, GJC1, SLIRP, RLF, SLC2A3, CALR, LYPLA1, SDF4, KCTD3, RNF19A, DMAP1, LNPK, NENF, BCAM, ZDHHC12, KIF1B, MRPL41, GTF2A1, HNRNPA2B1, INPP1, TNFRSF1A, VLDLR, SMC2, NDUFB7, CACYBP, MTR, POLR3G, SH3GL1, EPHA2, HSPE1, RICTOR, AGAP1, MTOR, SMTN, LAGE3, RASSF2, NUP58, SREBF2, FTL, PJA2, PAQR5, AAAS, RPL8, IPO13, IKBIP, BIRC6, SHTN1, PLD3, FERMT2, WDR62, SGTA, ALDOA, TES, CSNK1G2, CIZ1, CILK1, SYNGR2, EHD1, SETD1A, FAM199X, PNPLA2, ZKSCAN8, NAV1, EHMT1, ZNF580, YWHAG, NPHP3, TGFBI, LRCH4, TMEM147, DHCR24, IBTK, ABCC3, SRF, MMP14, UBXN6, DPH1, ASNS, LMAN2, PPIB, TCP1, TRMT1, TIMM44, SLC25A36, PNMA2, SERPING1, ZBTB25, DPYSL2, MAPK3, PLAU, PGGHG, TMUB1, FDPS, CNDP2, FADS1, CACNA2D1, SCNN1A, STK40, PGAM1, WWP1, ENC1, WDR26, AK4, MYO18A, WSB1, PPP1R18, RPS12, GSN, ECI1, CBX5, CCT8, GET3, SMAP1, PIP5K1C, HOOK3, UBALD1, EFR3B, CTAG1B, SRGAP1, ABHD17A, TTC21B, PHC2, CTSF, SPAG4, PSME2, RSBN1, RRM2, ACTN4, RBM27, TMEM179B, CDK11B, HMGCS1, BRWD3, NFKBIA, RAB31, UBXN7, PIK3R3, RPRD1A, MAP2K2, PLOD1, SGSH, TAPBP, YWHAE, PPP1CA, VPS25, CUEDC1, STMN3, ATP6AP1, S100A10, NR1H2, ZC3HAV1L, OGFOD3, MXD4, STK26, YWHAQ, ATOX1, GSTK1, MRPL34, NFAT5, TRMT2A, KLF6, DDOST, PSMB3, GPR160, PDK1, CHD2, PRELID2, SEM1, ARFGEF3, TPM4, MYL4, DYRK1B, ANGPTL4, FOXP4, UBA2, TUBA1C, DMWD, PLXNA1, B4GALT2, CMTM4, ABCA3, EMP1, IFITM3, POFUT4, MBD3, TSSC4, IRF2BPL, DMTF1, SQSTM1, NDOR1, FRMD8, C1orf122, FLNB, UBR4, PBXIP1, STC1, CDK5RAP3, TM7SF2, EOMES, DELE1, PPFIA4, C5orf24, DDR1, HSPA1A, ARMC6, PPP1R37, VPS72, BANF1, RNF128, PLOD2, ZC3H7B, STXBP1, ZFPL1, NUFIP2, PLAG1, TMEM175, SCRN2, BCL7C, NDUFV1, PREP, SRM, FCGRT, DIP2B, CRELD2, PBX3, ELOVL1, CHD9, AURKAIP1, MARCKS, RGL2, U2SURP, SLC35B2, COPS6, TUBB4B, MVP, RPS6KA3, SNRPF, SNN, TGM2, GOLGA8A, PTOV1, BCAR1, DBNDD2, NDUFA11, EFCAB3, PTK2, SHKBP1, COX7B, CNPY2, PACS2, ZFYVE21, ACLY, SCD, PHPT1, HOMER2, PLBD1, MRPL4, RPL22, EIF6, BLTP3B, CTSO, FGD6, ARFGAP1, ANKRD10, SEMA6B, LIN28B, APOE, YDJC, BMPR2, LY6E, NDC1, SLC2A1, PGM2L1, ARRDC3, FUCA1, CORO1C, RANBP3, ZNF224, TGFB1, HIPK2, H1-2, MAF1, RECQL, SGK1, ANKRD36, ROR1, SLC2A8, SOCS6, DOK3, DHX15, TM9SF1, ERGIC3, RANGAP1, NBEAL1, FAM174C, COL6A1, RNF217, HDAC7, PLCXD1, H1-0, NRM, VPS51, PGS1, LTBP1, RRP1, GPN3, RBMS1, KTN1, AIP, CDKN2A, EXOC5, SEC61A1, SNRPA, ARLN, TMOD3, EPRS1, NUP205, ACTG1, C6orf62, NAMPT, BARX2, RASA2, BRAT1, LTBP4, MMP24OS, FRYL, NAPRT, JUND, PAICS, WBP1, MYBL1, NCSTN, LPGAT1, ATP5F1E, PRAF2, MAP4K4, TMEM45A, GAA, PCMTD1, WFS1, NAT14, TGFA, KLHL15, SLC49A4, IRF9, ATP5MF, PSME4, TRIOBP, TMEM94, FDFT1, CMPK1, TECPR1, CPM, SUZ12, DOCK7, RNMT, SMS, CDK11A, MAP3K6, CDCP1, HES1, TIMP1, TP53I13, ERP29, ABCD1, PLS3, TCF4, PSD3, UBTF, HSF1, CUTA, PIAS2, CD2BP2, AKR1B1, ARPC1B, MTAP, TECR, FNIP1, CTU2, IFIT3, SELENOM, ABHD16A, TMEM158, LGALS3BP, CPSF1, KIF5C, NIBAN2, INTS6L, DGKZ, G6PC3, CHCHD10, MLLT11, CLIP4, NFKBIE, TSPO, ZYG11B, GNPTG, TMED7, PSENEN, ABCF2, SLC38A2, RC3H2, ETFB, SLC2A13, VEGFA, SNAPC3, GSTP1, GSK3A, ANK1, PLEKHM2, RBM12B, USP34, TEX264, IL6ST, HSP90AB1, CLTC, KAZALD1, IFITM2, LIMK1, USP9X, DPH7, APMAP, H1-10, CREM, NPEPPS, BZW1, GFUS, UPF1, TET1, NREP, GPS1, TAX1BP1, RCC1L, MGAT5B, EXOSC4, DDX54, GNAI1, CALU, MT2A, ZNF292, SH3TC2, MBNL2, POLR2E, SUGT1, ZNF512B, HSD17B10, DGKH, CD44, TNRC18, SCAMP1, BSCL2, ATP2B1, NOL6, BSG, HOXB7, MVK, NTMT1, PLXNA3, ZC3H3, UHMK1, SHISA5, SRRT, CPNE3, RFX7, SMPD1, PIN1, NPM1, CXADR, TMEM123, MLLT1, TRIR, ARHGAP33, IFIT2, ACAP2, CARD10, ACSF2, ITGA2, FBXO11, NAPA, VMP1, NHSL1, MET, MAP7D1, TRA2A, BLVRB, GBA1, RORA, UBE2S, EFHD2, CACNB4, HDAC10, TFPI2, ATP6V0D1, IGF2BP1, SQLE, STEAP3, PGD, RASSF8, EMC10, BCAP31, ZMYM2, MAP3K12, PRKAA1, ACSS2, MCRS1, WDR54, ATP11B, DEPP1, PRR11, APBB2, PURB, NAT9, GPC1, EGLN2, PPDPF, TMEM87B, TRIP6, SKIC3, MBOAT7, EPHA5, SYNJ2BP, ITGB4, MFAP2, SSR2, G6PD, NTN1, WASHC2C, RCOR1, FBRSL1, IER5L, E2F4, CUL7, CD63, SREBF1, PDK3, PGLS, OGDH, PRR14L, MAU2, TM4SF1, LTN1, BNIP3L, MAPK8IP2, DDX41, TMEM156, FOXN3, KRT8, SEC14L2, ADARB2, AGPAT5, CLIP3, DUSP6, ADD2, ANP32E, MEPCE, NFKB2, BRD2, DPY19L2, PAFAH1B2, FBXW5, H2BC12, KMT2E, CTSA, AIDA, UBR5, DENR, PDE4B, RDX, CCDC47, FOSL1, PPL, CPVL, PITPNM1, ADAM19, BCKDK, IFIT1, UBB, RNASE4, CDKN1B, BBX, SUV39H1, ATRAID, PC, ITPKC, ADRM1, HPCAL1, SLC5A3, XPO1, ATP7A, LPCAT1, CEP20, DPEP3, NCDN, RRS1, VPS9D1, PCDHGA3, PHLPP2, DIPK1A, FAM168A, PAPOLA, EPS15, CST3, UBC, ADAM17, QSER1, FRMD5, PKIA, MANSC1, OPA1, FKBP10, LMNA, SERPINE1, TCEA1, PFKFB4, MED24, MYO9A, CBL, PLXNB2, PTPRF, ZFTRAF1, KRR1, RFNG, TMEM161A, RIMKLA, HOXB2, CUL4B, DICER1, MAP1B, CDC42SE2, DEF8, OGFRL1, ACSF3, DHX40, YAP1, FNDC3B, B4GALT7, CDK19, CANX, CSDE1, AUP1, NDUFAF3, STC2, TRAPPC5, MYL9, CCDC124, PCNX3, MT1X, GPAA1, NMD3, EEF2, DARS1, EGFL7, TMEM245, HDAC9, TMEM65, LTBP3, ATF5, VKORC1, MRPL27, TOM1L2, ZNF593, STX6, ANKRD13D, ATRN, KDM1B, SUN1, ILK, ZDBF2, ORAI1, MOB1A, BCAT1, RABL6, OXSR1, MCOLN1, DMXL2, GPR155, ZBTB1, TOMM20, NPC2, G3BP2, SIGIRR, GBP2, ABCA1, CCNG2, ARSB, MPST, RPS9, SPNS1, CAPRIN2, ACAT2, TRPV2, THOC2, PRKAR2A, PIEZO1, HMGA2, EIF1AX, ITGAV, TRIM52, CD47, GBE1, CTAG1A, PCIF1, GNAI3, STK38L, PDZD11, ZFP36L1, BMAL2, FRS2
